Paper: PMC4121302
Gene lists read by software from the paper's tables and supplementary files (Rummagene). Names were converted to human gene symbols, whatever the organism studied; row order is not kept.

Column: 1476-4598-13-173-S1.docx-0-Genes
Caption: of NSCLC cells with nicotine or EGF could lead to the induction of the ID**1**  Additional file 1: Table S1Partial list of up regulated and down regulated genes in A549 cells treated with Nicotine. Genes that were up regulated or down regulated two fold in quiescent A549 upon stimulation with 1 μM nicotine for 18 hrs. Table S2. Partial list of the genes downregulated in A549 upon nicotine stimulation when ID1 expression was depleted. Genes that were down regulated two fold or more in quiescent A549 transfected with 100 pmoles of ID1 siRNA and stimulated with 1 μM nicotine for 18 hrs. Figure S1. Quantification of immunofluorescence in A549 & H1650 cells showing the induction of STMN3 and GSPT1 in response to Nicotine & EGF using integrated density as the parameter (supporting data for Figure 2). Figure S2. A549 and H1650 cells transfected with STMN3 and GSPT1 siRNA. (A & B) Transient transfection in A549 or H1650 cells (C, D) using siRNAs shows significant down regulation of the STMN3 and GSPT1 mRNA. Data expressed as mean ± SD of three independent experiments. Figure S3. Depletion of STMN3 and GSPT1 reduces cell invasion in vitro in A549 and H1650 cells. (A) Depletion of STMN3 and GSPT1 significantly inhibited the invasion induced by nicotine and EGF in a Boyden-chamber invasion assay. Cells were fixed and stained with hematoxylin and quantified as in Figure 3E-3H. Figure S4. Depletion of ID1 by transient transfection up regulates ZBP89 & NRSF, whereas it abrogates the cell growth & proliferation in A549 & H1650. RT-PCR showing upregulation of ZBP89 (A), NRSF (B) in the cells depleted of ID1 (C). (D) Depletion of ID1 in A549 and H1650 cells significantly reduces nicotine & EGF induced cell proliferation as seen in BrdU incorporation and viability as seen in MTT assays (E). *represents p value <0.05 and **represents p value < 0.0005  Click here for file
Genes (23): JUN, TNFRSF11B, CDKN1A, MMP7, PPM1K, RUNX2, RAB39B, PTPN13, CDC42EP3, CXCL8, RBBP6, ANXA8, NRCAM, MKNK2, CDH2, G0S2, CD47, AGTR1, TFPI2, CXCL3, TRAF3, ETS1, EPHB2

Column: 1476-4598-13-173-S1.docx-1-Genes
Genes (15): RGS20, ITFG2, PAK2, CCDC34, MAP3K12, RASD1, GSPT1, ID1, UBE2K, NEDD1, ENO3, TPD52, CTNNA1, AXL, GADD45B
